Paper: PMC11164484
Source: Rummagene, which extracts columns of genes from supplementary tables. Genes are given as human symbols even where the study used another organism, and not in the table's order.

Column: aging-16-205851-s001.docx-0-Gene
Genes (181): EIF4A2, HSPA8, DYNLL1, ZG16B, LDHA, GSDMA, FTH1, S100A16, GLRX, IVL, TUBAL3, GOT2, ARPC5, S100A9, RAB6B, CRYAB, TRIM21, CS, EWSR1, PRICKLE2, TAGLN2, PSMA3, TALDO1, IFITM2, MARCKS, CCDC159, ISG15, CLIC1, ALOX12B, CASP14, JCHAIN, PPIB, CAT, PLS3, S100A14, HSPD1, RAB1B, ANXA5, ENO1, YWHAB, PRKCSH, PIGR, CALR, LACRT, ORM2, RCN1, B2M, TIMM13, TUBB3, GPI, RTN4, PKM, PSMA2, ITGB1, FABP5, CALML5, PSMA8, ACTB, GDI2, ATP5PO, LGALS7B, ATP5F1B, QPRT, BLMH, LCN1, ACTA2, PDIA6, NFE2L2, GSTO1, PON1, RPS3, DEFA3, SLC25A11, PRR4, PRDX1, TPM4, HSPB1, VDAC1, APOA1, ERH, RPL11, SBSN, HMGB1, ACTN4, ASPRV1, LGALS1, TUBB, KLK7, MX1, LTF, TLN1, PDIA3, KRT6B, SERPINB12, VDAC2, CRCT1, ECM1, CALM3, ARPC4, P4HB, CD44, SLPI, TF, HBB, GAPDH, HP, S100A11, TXN, TYMP, UTS2R, AZGP1, GSTP1, ARG1, ATP5PB, HSPA9, S100A7, ANXA1, PFN1, CPA4, ACTG1, PRDX6, PSAPL1, ASAH1, CPNE4, RAB5A, CANX, RPN1, C4B, HSD17B4, MSN, RPS19, ANXA6, CTSB, TAGLN, LMNA, EEF2, PGK1, ALDOA, NME1, FHIP1B, ARPC1B, IDE, RPS5, LYZ, YWHAZ, TGM3, IDH1, WDR11, PSMB6, MDH2, CTSD, TAF15, HNRNPH3, RPS13, PRDX4, RPLP1, CLTC, SLC25A3, VCP, IQGAP1, ATP5MG, RAN, SCGB2A1, DSP, TPI1, MYL6, RPLP0, RACK1, EPPK1, RPS4X, AKR1B1, VAT1, SOD1, TBC1D10C, HAL, RAB11A, SERPINB3, HSP90B1, GGCT, LEPR, TUBB4B
